Paper: PMC3474830
Gene lists read by software from the paper's tables and supplementary files (Rummagene). Names were converted to human gene symbols, whatever the organism studied; row order is not kept.

Column: pone.0047081.s001.xls-Higher_IQ_twins-twin_pair_ID_1
Caption: twin pair, from which genes with a fold-change value more than 2 were included (**Dataset S1**)  Pair-wise comparison of expression array data. Genes with a fold-change value >2 were included. The positive value of fold-change designates up-regulation in the higher IQ twin, while the negative value designates the other way round. n/a indicates no gene matched the fold-change cutoff value.(XLS)  Click here for additional data file
Genes (12): DPP4, ZNF487, ROBO1, ARMCX1, LGALS14, LRP12, LRIG3, SNAI2, GTSF1, L3MBTL4, GLB1L2, PLA2G10

Column: pone.0047081.s001.xls-Higher_IQ_twins-twin_pair_ID_2
Genes (185): TLX2, VWA5B2, HBG1, TEX15, CCR4, MFSD2B, LRRFIP1, SLC5A10, PRLHR, SLC25A27, PTCH1, LCN10, CHRNB4, GDF2, BPIFA3, PACRG, PSG4, MFAP4, ADRB2, ZNF683, PTPRN2, FMN1, CALCB, GPAT2, SIGLEC6, SYNPO2, SMIM24, SOFU1, ZNF804A, IL2RA, TEKTIP1, NHLRC4, LYPD6B, SLC19A3, USP17L2, SBK2, CES1, KDM5B, TNFSF4, OR6T1, C2CD4A, LRRC74A, VWC2L, P3H2, CNBD2, SORT1, RBMY1A1, ATP7B, CTU1, ZNF536, SIRPA, PLIN4, IL12B, RHOBTB3, BORCS6, CCDC85C, SLC30A2, HCAR2, EFNB3, TRIM67, EHBP1L1, LRTM2, SACK1C, LGALS3BP, KRTAP10-10, TNNI3, FUT5, KLF3, LAMP5, DUSP26, CYP2B6, PRKCH, TAMALIN, INPP4B, ZNF608, CCND1, CRNN, ELAPOR2, NRIP3, SPDYE3, PRRT2, TMOD1, ABO, CR2, KRTAP4-3, KRT8, GPIHBP1, SIGLEC15, TMEM229A, EMILIN3, DPEP3, OR10AD1, SUPT20HL2, CLEC12B, OR4D10, IGDCC3, PHLDB2, DRD5, RD3, PLTP, FRRS1L, GAL3ST4, PAK1, C1orf210, SHOX2, CHST10, LRIG3, TPBG, KLF7, CMKLR1, HTR3C, FHL1, LCN1, GTSF1, THBS1, JPH4, GAGE12B, VSTM2L, HBG2, IL1R2, KRT18, CADM1, TMEM150B, SYT5, IGK, BDNF, ADCY1, MSX1, GPRC5B, F2R, C1QL4, AMBP, PDYN, CDH2, KLK10, ARK2C, HNF1A, CHRD, ABHD17A, NPBWR2, CSRP2, CYP1B1, DLX4, ENPP7, WIPF3, PRB3, MYOF, RBMXL3, TUSC1, FGR, SLC5A9, ROBO1, LRRC4B, SPATA18, OPN1SW, IGF1, KIAA1210, NNMT, IHH, NMRK2, MUC12, CXCR5, NCCRP1, CDC42EP1, CRHR2, AOC3, GPR32, MLPH, NLRP10, HTR2B, GDF15, AKR1C1, GPA33, KIAA1549L, BACE2, ELN, FBXW10B, CSAG1, EPCAM, RUNX1, TPSD1, ATP1B2, DOC2B, MRGPRX3, SNAI2

Column: pone.0047081.s001.xls-Higher_IQ_twins-twin_pair_ID_3
Genes (11): TOX, CCL1, TXNIP, IFITM3, GLUD1, DENND1B, P3H2, FAM24A, MTLN, CD200R1, TDRD1

Column: pone.0047081.s001.xls-Higher_IQ_twins-twin_pair_ID_5
Genes (23): CARMIL1, HLA-DQA1, CCDC198, LEF1, CXCR4, DAAM2, SPIC, GPAM, EPS8, OR5H14, NCKAP5, ACP3, ATP1B1, CDC42BPA, DACT1, CXCL10, GAS2, LMO3, POF1B, ITGB8, TINAG, HNF1B, PLXDC2

Column: pone.0047081.s001.xls-Higher_IQ_twins-twin_pair_ID_6
Genes (32): GLT1D1, CD72, GOLGA6A, C1orf162, ZNF285, ZNF711, DBN1, HPGDS, GLYATL2, LCN8, TUBB2B, ANXA1, ITGAX, GYPE, NAP1L2, RPS6KA6, ALOX5AP, BEX4, TMEM232, ZNF487, VNN1, CTTN, MICU3, ZNF300, IL1A, TM6SF1, GOLGA8B, SAA1, CLEC4C, RUBCNL, NNAT, EPCAM

Column: pone.0047081.s001.xls-Higher_IQ_twins-twin_pair_ID_7
Genes (22): CAPN2, PRXL2C, FOXP1, CYP1B1, LEF1, TSPAN5, NCALD, LMO3, HTR2B, GTSF1, JAML, CYP7B1, NLRP2, FAM169A, WNT5A, IGK, CEP15, TPTE2, MYO6, IGF1, CDC42BPA, CHL1

Column: pone.0047081.s001.xls-Higher_IQ_twins-twin_pair_ID_9
Genes (39): NUDT12, TIMM8A, PEG10, KIR3DL1, BCAS1, UCHL1, RIMBP2, GLB1L2, PSTPIP2, DOCK9, ZNF730, CRY1, PKP4, TBC1D30, NPNT, SETD7, TRERF1, FBXW10B, PRKCH, GSTM5, ROBO1, TOX, HECW2, CD177, TMOD1, NRCAM, KLF3, LRIG3, THNSL1, NETO1, OR10H2, GLDC, F2R, IL18, SYCP2, TFEC, BCAT1, TEX15, GLT1D1

Column: pone.0047081.s001.xls-Higher_IQ_twins-twin_pair_ID_11
Genes (59): FCGR2C, EPB41L4A, PRKCH, HP, LAMP5, S100A11, CD177, SLFN12L, TLE1, APBB2, CRY1, UCHL1, PSMA8, ALDH1A1, DSG2, SPAG6, FCGR2A, PDE3B, SLCO4C1, SLC25A51, SEPTIN10, UTS2B, TMTC1, GRAP2, MB21D2, SHROOM3, MCTP1, SEPTIN3, MYO3B, FBXW10B, ARHGAP21, TDRD12, VIM, GPAT2, UACA, PKP2, CYP3A4, GLDC, ADD2, CXCR3, C20orf203, GLB1L2, PLCL1, LGALS1, EFR3B, ZNF443, CAPN2, TDRD1, ST3GAL6, CD9, TRERF1, RAB31, NPNT, MCC, TGFBR3, UGT2B7, GTSF1, SLFN11, TLCD4

Column: pone.0047081.s001.xls-Higher_IQ_twins-twin_pair_ID_14
Genes (12): GTSF1, OR2J1, ZNF487, PRKCH, FBXW10B, TM6SF1, DPP4, SLCO4C1, ARMCX1, NETO1, RNF130, MYO3B

Column: pone.0047081.s001.xls-Higher_IQ_twins-twin_pair_ID_15
Genes (19): CD96, CXCR4, UCHL1, PARD3, RHOU, ATP1B1, CD244, TINAG, RBMY1A1, HNF1B, GTSF1, CXCL10, ILDR2, FERMT2, EPS8, CDC42BPA, LRIG3, SEPTIN10, TBX15

Column: pone.0047081.s001.xls-Higher_IQ_twins-twin_pair_ID_17
Genes (13): SLCO4C1, EEPD1, PLA2G4A, TNFSF10, PRKCH, RALGAPA1, TOX, FAM169A, OR5H14, CXCL10, SLF1, DPP4, TNFRSF9

Column: pone.0047081.s001.xls-Lower_IQ_twins-twin_pair_ID_1
Genes (11): GPR34, CDC42BPA, ANKS4B, XCL2, FMN1, CXCR4, PNLDC1, LPAR6, FCER1G, CD96, CXCL10

Column: pone.0047081.s001.xls-Lower_IQ_twins-twin_pair_ID_2
Genes (223): MORF4L2, SCRN3, GSAP, HNF4G, ALDH1L2, TASL, ZNF253, SLC25A24, TMSB15B, LRRCC1, ZNF430, DACT1, CLEC2D, SPC25, PIGF, CEP70, SLC37A2, ZNF568, ELOVL6, RPS6KA6, PTGR1, OR4C6, SLC44A1, EPS8, CPXM1, CRIM1, ZNF486, SLCO4C1, H2AC15, ZNF181, LMO3, SAMD12, CD101, LMBRD2, EIF4A2, RALGAPA1, STEAP1, ETV4, EDN1, MYO1B, KANSL1L, GAS2, CETN3, PIGT, SCML1, TCP11L2, ZNF577, PARD3, FGFR1, VCL, SUCNR1, NDFIP1, ITM2A, LRRC1, PTCH2, UGT2B7, ZNF90, CARF, PDE8A, TIMM23, STS, RAB7A, GAPT, TRERF1, TBC1D2B, COX7B, CDC42BPA, SASH1, CENPH, PRTFDC1, ISCA1, RGS13, TM6SF1, BTLA, IFT20, CPPED1, SLF1, ZNF615, NEMP2, FAM219B, CADPS2, CD3E, ST3GAL6, USP8, FAM185A, CPNE8, CD96, SNX9, ZNF680, DDX60L, DUSP19, ZFP14, EVI2A, ZNF823, ZC2HC1A, ZFP37, ALDH7A1, TNFRSF21, RPSA2, FRG1, SLCO3A1, CLEC6A, ZNF230, TBC1D19, ZNF675, GCA, CT45A1, NAIP, GLUD1, FABP3, ERMP1, CCDC138, KIAA1328, ACSL3, ELAPOR1, DTWD1, ETV5, LRRK2, NDUFB6, S100A10, PLEKHA3, LRRFIP1, RGL2, GBP5, SNRPG, SCD, CXCR4, LAPTM4B, MICU2, CACNB2, CHEK2, ZNF257, HOOK1, ANO5, CARMIL1, PARP15, RHOU, ENY2, FLT1, SPRY4, DEFB109B, GKAP1, ZNF362, H2AC14, ARHGAP21, ZNF724, MUC13, ZNF224, GNG2, GPR174, CADM2, SNX16, ZNF708, ZNF814, PDGFA, NLRP2, FCGR2A, PLA2G4A, PLS3, TLR1, GPAM, TBC1D8B, RFC1, H2AC17, NFIL3, RPAP3, LEF1, GAS2L3, CRY1, CCR6, CUZD1, PITPNC1, TEX30, SYAP1, PLEKHG7, ASRGL1, RCHY1, RNF125, GAB1, NFIB, GPR34, NT5E, GPR171, GLCE, ERP27, LY96, HNF1B, TBXAS1, CHORDC1, PRXL2C, MTARC2, LYPLAL1, MRPS18C, TTC39B, RAB42, PSMA8, ACSM3, PTGS1, CDA, THAP2, FAIM, ZNF117, POGLUT2, EPHB1, DPH6, TRPC1, RETREG1, OTUD4, ZNF780B, BPNT2, ACTR6, BIK, AIM2, CCDC15, PARM1, RLIM, EIF4B, CHL1, CYP3A4, ARRB1, IL13RA1, BCO1, TINAG

Column: pone.0047081.s001.xls-Lower_IQ_twins-twin_pair_ID_3
Genes (12): CD177, CRH, FAM169A, EPHB1, PTGS1, HMOX1, PLXDC2, SEPTIN14, GPC4, MAB21L3, PTPRG, PXDN

Column: pone.0047081.s001.xls-Lower_IQ_twins-twin_pair_ID_4
Genes (8): CEMIP2, CD96, GAS2, CARMIL1, RNF180, KIR2DL3, KIR3DL2, CACNB2

Column: pone.0047081.s001.xls-Lower_IQ_twins-twin_pair_ID_6
Genes (93): JAML, LGALS14, SEL1L3, GPR174, NEFH, AQP7, GTSF1, SESN3, HMOX1, FCRL3, GRAP2, CXCL10, CPPED1, SLC35D2, SNX9, VANGL1, MYOF, SPARC, MOXD1, DNAJA4, MCTP1, NEFM, SLC41A1, ZNF257, TSPYL5, CXCR4, NRCAM, GCNT4, TRAM2, TJP1, TCN2, UGT2B7, FRMD6, GIMAP5, EPB41L4A, PSTPIP2, GUCY1B1, APOL6, CYP1B1, ERC1, EDNRB, TMTC1, RAB3B, ZFP57, CASP1, ULK2, IL12RB2, SLC30A4, SORBS2, EHHADH, INPP4B, CEMIP2, PLD1, GUCY1A1, EPHX2, GBP5, SYNJ2, EYS, TLE1, PITPNC1, KIAA1328, CCDC198, NPNT, CAMK4, DSG2, TBXT, GBP4, UBD, ZNF730, RFLNB, NLRP7, PYHIN1, TENT5C, CARMIL1, SLC7A7, PFN2, CASK, CLCN4, EPHB1, HAPLN3, PTPN13, DDX43, POPDC1, VCAM1, FARP1, GZMK, RBPMS2, CDC42BPA, LGALS3BP, CXCL9, CYSLTR2, SHOX2, ARRB1

Column: pone.0047081.s001.xls-Lower_IQ_twins-twin_pair_ID_7
Genes (28): RAB34, ARRB1, SIX3, CACNB4, ZNF578, AIF1, IL10, GRAP2, PRICKLE1, PTHLH, MPP1, PSTPIP2, LAMP5, SMAD1, CCR2, OCLN, PECAM1, GLT1D1, FLNB, RFLNB, PRKCH, GPAM, GCNT1, IRAK3, AS3MT, TOM1L1, CD209, PHKA1

Column: pone.0047081.s001.xls-Lower_IQ_twins-twin_pair_ID_9
Genes (135): ATP1B1, CD24, CD96, GPR34, WFDC2, CRIM1, APOL1, NCKAP5, IGF1, BCO1, RSAD2, CHL1, HERC6, LRP5, SUCNR1, TASL, TMEM140, MAB21L3, GLYATL2, KCTD14, HSD3B1, LIPH, EPS8, CT45A3, EPB41L5, FXYD2, CYP7B1, XAF1, NBEA, ABCA12, IFI6, CEMIP2, TINAG, DDX60, ANO10, CT45A1, OR6B2, CXCL10, ELF3, ALDH2, ACTR3C, KRT18, CASK, CRIPTO3, HNF1B, HOOK1, CCR1, ACP3, NLRP7, RASGRP1, SLC37A2, PARM1, IFIT3, PTPRJ, PARD6G, NCF4, GPR174, TSPAN1, PTGS1, EVI2A, CT45A5, S100A10, CLMN, STEAP1, IPCEF1, HOXB2, SERPINB1, PLA1A, TPTE2, SLCO4C1, CD180, GPR82, TMTC2, APOC1, ADHFE1, SMC1B, TBX15, RHOU, CDC42BPA, TCP11L2, OAS3, DACT1, ELAPOR1, PARD3, MYO6, GAS2, LILRB4, OR5M3, TNFRSF11A, TXNIP, DDX60L, CCDC198, ADGRA3, GAPT, EDN1, PTPRG, TIMP3, SAT1, SPDYE3, KLHL13, MTTP, NCALD, TRANK1, SERINC2, CT45A2, RASSF6, ADA2, SYNE2, SPATS2L, LRRC31, SAMD9L, TRIM2, LRRK2, DAAM2, IFIT1, GPR171, PLXDC2, ANTXR2, ILDR2, LMO3, CPXM1, EPAS1, LIN7A, SASH1, AKAP19, TCN2, FAM169A, EPSTI1, CD9, CT45A6, IFI44L, GPR15LG, FABP3, FCRL5, CNKSR3

Column: pone.0047081.s001.xls-Lower_IQ_twins-twin_pair_ID_10
Genes (18): CADM1, NEFH, LILRA2, ITGB8, UCHL1, ADGRA3, LAD1, CCDC59, SEPTIN10, RBMY1A1, EPS8, PTPN14, TBX15, RGS13, SNX16, MB21D2, VN1R4, OR5H14

Column: pone.0047081.s001.xls-Lower_IQ_twins-twin_pair_ID_11
Genes (37): KIR2DS5, PTGER2, KLRK1, RAB38, VNN1, IL12RB2, LRRK2, TNFSF8, BANK1, OR2M7, ADAM19, DTX1, THBS1, OR5M3, FAM169A, CXCL10, IL18R1, GSTA4, KLRD1, PXDN, IL18RAP, IGSF9B, PIEZO2, KLF3, TTLL7, IL2RA, IGF1, GPR183, IPCEF1, SORT1, PLA2G10, SLC47A1, CBLB, CACNB4, ELAPOR2, TMPRSS3, SRPX

Column: pone.0047081.s001.xls-Lower_IQ_twins-twin_pair_ID_12
Genes (28): CCDC59, AREG, ZCCHC9, PRICKLE1, MRPL46, CD200, KDELR3, SPIN1, ATF1, NEFH, ROBO1, C6orf47, FAM117B, TRIM51, ZC2HC1A, LY96, GPR18, CEP70, NPIPB3, RFLNB, TDP2, LGALS3BP, HNF1B, CCDC125, LEF1, FMN1, ZNF486, OCLN

Column: pone.0047081.s001.xls-Lower_IQ_twins-twin_pair_ID_14
Genes (10): CXCR4, DRC11L, ALDH7A1, CADM1, ZFP57, TOX, ENAM, CD96, GPR15LG, CRIPTO3

Column: pone.0047081.s001.xls-Lower_IQ_twins-twin_pair_ID_15
Genes (11): PYHIN1, RHOBTB3, PHEX, RNF130, KIR3DL2, SEL1L3, NRIP1, TRIM49, KIR2DL3, IGK, FAM169A

Column: pone.0047081.s001.xls-Lower_IQ_twins-twin_pair_ID_16
Genes (7): OR2T6, EPS8, GPR32, GPC4, NEMF, SUPT20HL2, PLXDC2

Column: pone.0047081.s001.xls-Lower_IQ_twins-twin_pair_ID_17
Genes (7): LHB, FMN1, GTSF1, RBMY1A1, FBXW10B, PXDN, EFNA5
